Gene lists read by software from the paper's tables and supplementary files (Rummagene). Names were converted to human gene symbols, whatever the organism studied; row order is not kept.

Genes (8): BMP2K GCNT2 GEMIN8 HSPA8 HSPD1 MVP RREB1 SCN2A
Column: ijms-17-00094.nxml--Gene_Symbol
Caption: the Bostaurus proteome database [14] using the Mascot algorithm. The results are listed in **Table 1**  The identification of proteins by MALDI-TOF/TOF mass spectrometryRREB1HBAHSC71HSP60GCNT2MVPBMP2KGEMIN8

Paper: PMC4730336
